Paper: PMC7378255 (part 1 of 2)
Gene lists read by software from the paper's tables and supplementary files (Rummagene). Names were converted to human gene symbols, whatever the organism studied; row order is not kept.

Column: 41598_2020_69096_MOESM6_ESM.xlsx-Genes-Table_S6_Putative_pericyte_transcripts; 41598_2020_69096_MOESM4_ESM.xlsx-Human_Up-Human_Upregulated_Genes_with_p_0_05
Caption: [GPR124] and excluding known endothelial genes (PECAM1, A2M, SLC2A1, MSFD2A) (Fig. 5A,C; Supplementary Table **S6**)  Supplementary Table S6
Genes (561): APOLD1, MAP3K20, UFD1, CDH5, APOL3, SLFN12, SNED1, HIPK3, LHFPL6, KLF10, HMCN1, KIAA0040, APCDD1, RGS5, PTEN, NTN4, PDCD4, GNG11, OSMR, MMP25, NID1, NOD1, CD93, TAPBPL, SH2D3C, ATP10A, IGF2BP2, B3GNT2, SVIL, PTGR1, SYPL1, LRCH1, ARPC1B, CCN2, SYDE1, CAV1, RUNDC3B, ESAM, TGM2, TAMALIN, LPAR6, CYYR1, EBF1, TMEM51, ITM2A, ADGRF5, BGN, MCL1, GIMAP8, FZD4, MYH9, TPT1, SEMA3F, PTPRB, FGR, PTGDR2, VWA2, FOXC1, SYNE2, FZD6, FAM111A, TLN1, EFCC1, TNXB, JAG2, TBX3, CXCL1, OMD, SLC16A1, LTBP2, GGT5, IGFBP7, EPAS1, IL1R1, SMCO4, FOXQ1, SLC7A1, STAT5B, SLC19A3, TMOD3, RBMS3, NRP2, RNASE1, CSRP2, PKN3, SLC39A10, MCMBP, N4BP3, PPARGC1B, RHOB, ENDOG, SLCO1A2, COL4A3, GIMAP6, TINAGL1, ITPRIPL2, ITPRIP, CD320, S1PR3, PDGFRB, INTS15, CD34, LAYN, MYL9, CFLAR, ITIH5, CARD10, LOXL2, DNASE1L1, LAMC1, GPCPD1, KLF6, ZIC1, TMEM185A, ZFP36, CAVIN1, NHERF2, ADIPOR2, DUSP11, PODN, SRGN, RPS11, FOSL2, TBX15, TES, ST6GALNAC3, CLDN5, NKD1, LBH, TACC1, NES, DLC1, METTL18, ZC3HAV1L, STOM, CPD, DIPK2B, RBM20, HSPG2, PDE6D, THSD4, DEPP1, BMP6, ITGB1, MFSD2A, KLF4, AHR, NAGS, PERP, ADCY4, CLEC14A, COL3A1, GPR146, PECAM1, COL4A2, TNS2, LMNA, SOX18, ROBO4, TSPAN4, ERG, OR3A1, RPGR, CHSY1, HYAL2, ADGRL4, AHNAK, GBP2, NFIL3, ZFAND6, SLCO2A1, KDR, GPR4, SLC12A7, ELK3, HHEX, ITGA6, BTG2, ZNF613, EPS8, NHEJ1, ABCB1, SLC2A1, ZNF888, KANK2, BIRC3, IQCK, CXorf38, RECK, HIGD1B, DOCK6, ID3, RAMP2, VAT1, FBLN2, IL18R1, GPR85, PPP2R5A, ALPL, HAX1, PIK3R3, ISG15, ISM1, FRMD3, SGMS1, CARD6, SRARP, TIMP3, GNS, DLL4, SLC5A3, STARD8, PUSL1, ABCG2, LMO2, IL4R, SPARC, MECOM, A4GALT, PRDM1, MSN, IL33R, MYL12A, YBX1, CCDC68, SNTB1, CDYL2, FASTKD4, ITGA1, SLCO4A1, TM4SF1, FAM110D, COBLL1, TM4SF18, CFH, NECTIN2, INSR, PPP3CC, POMP, PHLDB2, ACVR1, TAGLN2, CD2AP, NOL11, GMFG, GPX7, LRRC32, BCAM, VASP, SERPING1, ATOSB, ADGRL2, KIF26A, SAMM50, ARHGAP6, ETF1, PTTG1IP, A2M, ECSCR, AIF1L, NEDD9, GJA4, EGFL7, NOSTRIN, CWC22, CD109, MTUS1, BTNL9, ST6GAL1, FGD5, PODXL, MYO1B, ZNF345, TMSB10, NR2F2, TNFSF10, SLC19A1, NEDD4, PLAT, ZFP1, SEMA3G, EDN1, MANSC1, GPX3, ARFGEF2, DACH1, ABLIM1, SLC52A3, UTRN, DCN, SLC3A2, XAF1, CTSH, PLOD1, SLC30A1, TOR1AIP1, ARL4A, PRX, GIMAP4, SLCO2B1, ARHGDIB, RBMS2, MGST2, CNN2, HAPLN3, INKA1, ENG, F11R, RWDD2B, DEF6, PROCR, DOCK9, DDIT4, CALD1, HBP1, GEM, EMP2, FN1, PTPN14, ST8SIA6, COPS5, TRIOBP, SELENOS, ADH1B, WNT4, METTL17, RNF144B, FGD6, MMRN2, LATS2, TGFBR2, H2AC20, TBC1D23, PAPSS2, ISYNA1, PTPRG, TRPC3, OTULIN, TXNIP, MT2A, CEMIP2, CLEC1A, ARHGAP18, FLI1, FLT4, PARP14, FLT1, ETS1, ETS2, CTDSP1, THBD, SELENON, CLEC3B, LEPR, IFITM1, EMD, ITGA5, PRELP, TPM4, TBC1D4, LPL, PIGBOS1, COL1A2, FOXL2NB, CBX2, SLFN5, SAMD9L, LRP5, HERPUD1, SQOR, DSP, SGPP2, NIBAN2, ANGPT2, WBP1L, COLEC12, ST6GALNAC1, ARHGEF15, SLC2A4, CALHM5, EHD2, FMO3, GRAP, CNOT11, GIMAP7, TGIF2, PEAR1, DUSP23, SLC1A1, ST3GAL1, ELOVL7, IFI44L, DISP1, LRRC57, GALNT15, RASIP1, HEYL, WEE1, NRP1, PARP12, NET1, PRSS23, WTIP, ZNF217, TRIM56, SMAD9, GATA2, IL13RA1, CLEC4E, DNAJC1, LEF1, AGFG1, RELL1, IFITM3, COX7A1, MAOA, PALMD, MYC, SLC6A12, BLMH, ELK4, KCNS3, RASSF9, CNOT8, LAPTM4A, SP110, HEBP2, SCARB1, ZIC2, CRIM1, RBM17, CYSLTR2, CCDC3, TFPI, STAT6, NOTCH1, RNF152, ZNF124, NLRP1, MOB2, SOX7, CDC26, NOS3, FOXF1, ZFP36L1, FHL5, IPMK, FAM43A, ADGRA2, PLSCR4, APOL1, ESYT2, PARP9, C1QTNF1, ZMYND19, FOSB, FLVCR2, EDNRA, TIE1, HEG1, SCUBE2, TBX2, SMIM3, SLC4A11, ITPR3, CALCRL, ARHGAP17, PTBP1, PMAIP1, FOXL1, GDPD5, BST2, SLFN11, NT5DC2, MMRN1, GBP4, PRKCH, PLEKHG1, PCDH18, RND3, NOTCH3, HBEGF, SLC7A5, PPIC, CAVIN2, B2M, ABCC9, TSC22D1, LAMC3, BSG, C2CD2, IFI27, AFAP1L1, DUSP1, VWF, STK3, FOXF2, SLC39A13, PPFIBP1, ARHGAP29, ATOH8, CD59, CGNL1, KLHL5, TRIM4, FSTL1, HSPA12B, PRAG1, SHC2, TAGLN, ZNF366, FOXN3, LIMS2, TARP, MX1, LSR, EMCN, SHROOM4, SHE, FAM89A, TNS1, SLC16A2, WHR1, COXFA4L2, PLP2, NAMPT, PGR, HLA-E, OLFML2A, MYCT1, TEK, SLFN12L, TMCC3, UACA, FRZB, RARS2, SLC38A5, ANXA3, SSNA1, SOX17, SMOC2, SERPINH1, SINHCAF, MLKL, ACSL5, LMCD1, PTMA, CAV2, GJC1, SLC6A13, CYTH3, ACVRL1, LAMA3, CFB, CLIC5, JCAD, GBP1, BCL6B, C2CD4C, FLNB, RASSF3

Column: 41598_2020_69096_MOESM6_ESM.xlsx-Human-enriched-Genes
Caption: [GPR124] and excluding known endothelial genes (PECAM1, A2M, SLC2A1, MSFD2A) (Fig. 5A,C; Supplementary Table **S6**)  Supplementary Table S6
Genes (48): ZIC1, HEBP2, IGF2BP2, CDYL2, FRZB, SLC38A5, CYSLTR2, STARD8, HAPLN3, COLEC12, AHR, LTBP2, EHD2, SNED1, PRX, FHL5, SLC6A12, LRRC32, C1QTNF1, SMOC2, FBLN2, LOXL2, GEM, METTL18, ANGPT2, SLC4A11, FOXL1, KIAA0040, LPL, INTS15, FMO3, SLC12A7, CLEC4E, OR3A1, PRELP, NOTCH3, MMP25, FGR, CCDC3, NES, PTGDR2, IL18R1, SHC2, WBP1L, DISP1, H2AC20, COXFA4L2, PODN

Column: 41598_2020_69096_MOESM4_ESM.xlsx-Human_Down-Human_Downregulated_Genes_with_p_0_05
Caption: brain, DESeq2 Wald test with Benjamini–Hochberg correction. Exact P-values are provided in Supplementary Table **S4**  Supplementary Table S4
Genes (750): RPH3A, INKA2, ELAPOR1, GRIA2, ANO8, FIBIN, DHX35, CGRRF1, ATP8A2, ZNF488, MPP2, USP28, DCLK2, FASN, PSD3, VAT1L, KCNIP2, CIART, FCGR1A, PPM1E, SEPTIN3, MMP15, KCNC4, REPS1, PIDD1, FAM171A2, ZNF883, LRFN3, QPRT, GABRB3, ANKRD13D, RASSF2, KRABD2, RIMKLA, SYN2, SLC32A1, TRUB1, KSR2, CELF4, SYNE3, ACSF2, CREG2, ZMAT4, ABCD2, NLRP3, CPLX2, FZD5, USP2, NPTX1, LRRC4C, RAB6B, UCHL1, BOP1, STUM, HMGA1, PSENEN, IQSEC3, SLC17A7, ZNF675, CAMK1G, UBTD2, APC2, DMXL2, ZDHHC22, DRAM2, SRR, IDS, AMER1, ACSF3, MEGF9, KCNC3, ATP6V0A1, ZNF527, COASY, UNC13C, CFAP43, CDH8, PRODH, ANKRD35, STX1B, ZFP37, MYO7A, NPTXR, POLR2E, ADCYAP1, PCDHGA10, CNR1, ACTR3C, CD44, MOG, CDK5R2, KCNMA1, MYT1L, AK5, ENO2, DENND6B, JAGN1, H2AC25, ETNPPL, TENM1, GCAT, PTK7, ASTN1, MCM4, BCL11A, APOBEC3G, RRS1, SLC4A8, SLC8A3, NELL1, ZBTB7C, TUBB2A, IGSF6, FAM184B, TTC9, TAGLN3, GMFB, GYG2, CFAP210, NRG1, UBE2W, BLZF1, UNC80, PLXNA4, SYK, GLDC, PCDH11X, CNKSR2, HS3ST2, RTN3, SGSM1, NPAS3, TFCP2L1, NNAT, PGBD5, C10orf90, TIAM2, BHLHE41, ZMYM3, XPNPEP3, USP30, MATN2, RAB15, TMEM63C, EEF1A2, MAPK10, FAM171B, ECE2, ABRACL, CNTN4, MAP1A, KCNQ3, OMG, CORO6, LRRC4, BRSK1, CNRIP1, B3GNT7, MLST8, VIPR2, BICRA, SPACA6, STK32A, ERBB4, FAM3A, KIF21A, DNALI1, SNAP25, MAP3K9, CDC42SE2, ZNF667, CATSPERG, PNMA8A, ROBO2, GPLD1, ZNF254, KCNN3, COL11A2, FBXW8, CLU, C4orf50, FIBP, DYNLRB2, TMEM132D, FGFR2, PLEKHA1, SYT1, WDR76, WDR5, ZNF839, CDH18, LHX2, ULK4, GABRA5, LINGO2, CCDC136, ATIC, SRGAP3, CDK14, PRR18, ZNF746, SYNGAP1, DISP2, ZNF324, CCDC184, KLHL32, BSN, KIAA1549L, RNF123, PIK3R5, RYR2, ZNF727, GNB5, ADCYAP1R1, KIF1B, NRG3, PRR36, SLC16A9, NWD1, KCNC1, ADCY1, ACOT7, AZIN2, SEC31B, ARPP21, FGF12, SUSD4, CLCN4, SYN1, ANKFN1, KCNA1, AKR1A1, ANKS3, SLC22A17, NEGR1, SLITRK3, FLCN, SERAC1, GPR26, GRM4, SLC36A1, ADAM12, DSCAML1, SNX7, CNNM2, RNF215, ZNF223, PCSK7, CEP170B, RNASEL, COL23A1, NRGN, ATP1A3, SLC14A1, CAMK2A, EXOSC2, HPF1, PLEK, DZANK1, GABRA1, TBC1D25, IGSF9B, KAZN, POLH, RETREG2, ARRB2, COL28A1, SHISA4, ALKBH2, NOL4, AMY2B, HHAT, BRINP2, TVP23A, SCN2A, LLGL1, RITA1, CACNA1A, BCL11B, FMO5, MEIS3, CHI3L1, GSTZ1, CECR2, RSPH1, IGF1, SNCA, MTURN, HYAL3, CDH13, GNAL, CPVL, RRP12, PAAF1, RETREG1, OPRM1, ADAMTS17, SHC3, BEND6, SHANK1, ZC3H12B, PDE1B, CACNA1B, TIGD1, CDK5R1, UBAP1L, NETO2, CENPP, FOLH1, PGP, NKX2-2, RAP1GAP2, WNT5A, LRRC4B, ADAM22, SYT9, CADM3, PARP3, VEGFA, HPCA, RIN1, GABRB2, FNDC4, C2CD2L, GABRA3, GPR180, DCC, SLC7A2, LRFN2, KIF5A, RIMS4, KANSL1, JPH4, TIPRL, E2F6, ABCB10, EXO5, VAV3, CEP76, RASAL1, KRT222, SLC6A7, ZNF611, FAM161B, SLIT1, BMPR1B, PAH, DGKI, CHGA, GRIA3, GNG2, TRNP1, DPP10, NRIP3, COL8A1, TCTN3, LHX6, REEP1, HAP1, DRP2, PCDHGB2, TCEAL7, CTIF, DNAAF11, CPLX1, B4GALNT1, HPCAL4, DOCK5, CFP, OPLAH, TINCR, RASGEF1A, PPFIA4, WASF1, TERF2, SLC60A2, EHD3, GPR34, EMP3, APBA2, C1D, PITPNM3, ATRNL1, KHDRBS2, SLC12A5, C1QL3, FSD1L, THEM4, NCAM1, CIP2A, SULT4A1, AP3B2, MSI1, TMEM59L, ZNF711, PARG, ENOX1, ZNF365, GAS7, SLITRK2, FBXO2, NEUROD2, TMEM144, RSKR, HTR6, PRR7, RBFOX1, CSMD3, SCN9A, RNF121, ERICH3, NEXMIF, GRIN2A, SLC4A10, NUP88, DMKN, PITHD1, RYR3, XK, ADAT2, ANK2, DIRAS2, NCS1, ZNF814, PDE6B, KLHDC3, SPTBN5, GLIPR1, ACYP2, PTPN5, PDIK1L, CDH20, ITGAX, HTT, XYLB, SLIT2, HMGCLL1, CBLN2, ATG7, FLRT3, CSMD2, CHD5, DNAH2, GRM2, BMAL1, NQO2, SEMA4G, TIMM29, RGL1, URGCP, MS4A14, NAA38, PGBD1, MRPL48, LMO7, SEC14L2, NELL2, DOK5, MICAL2, LRGUK, ZNF8, ATP6V1D, CAPS, BCAT1, EGR2, PPP4R4, RACGAP1, ZNF334, SNTG1, LPAR2, HYDIN, ZNF483, CELF2, KIAA1614, CFAP46, UNC119, NRSN2, CYBB, MSANTD4, CNTNAP1, CD22, CACNB3, NEFM, TOMM40, DST, ALG9, TRIM66, OTOF, GSDME, PHTF2, NAP1L3, TUBB4A, PRUNE2, CNIH2, SLC25A37, ACAP3, SYT4, SLC39A12, LGR4, NTM, CACNA1G, ADGRV1, BBLN, RFX4, NRIP2, MFAP3L, EPHA5, RGS4, NOXA1, BEGAIN, MED31, LZTS3, ACAT2, ADGRA3, PCLO, PTCD2, ATCAY, BCAN, HECW1, DLG2, SORCS1, EFHC1, KY, EFNA5, NRXN3, APBA1, ZNF418, CABP7, RAD51C, TFAP2E, SV2B, RAB3A, NCDN, DEPDC5, RAB11FIP4, SNPH, SLC35F3, NSUN3, KLHL29, ZNF558, FSTL5, ZNF211, CEP15, CKB, JHY, TTC39B, PCBD2, ATP13A4, KLK7, SYT12, DTD2, NAIP, OMA1, CDK20, ANOS1, DOK6, DLGAP1, ADD2, KIAA1755, PTPRE, CTSK, NRXN1, PTPRO, MDGA2, RAB26, ARSJ, RABL3, PLXNB1, KCNS2, PCDHGB4, FBLN7, CADPS, PXMP4, PNMA2, BICC1, DNM1, CRABP2, CLN6, KCNQ2, STXBP5L, FSTL4, ASNS, OLFML2B, SHANK2, ZSCAN2, NDP, NMNAT3, PDK2, LRRTM4, SLC6A11, SALL1, ADAM23, DLGAP3, ASPNAT, ATAD3B, ANKAR, TOM1, CSGALNACT1, EGLN3, SERPINA3, AVIL, CHRNB2, WSCD2, SLC8A1, SYT7, EXTL2, EFHC2, PDZD4, PRRT2, ZFHX4, TRPC1, KCNA2, SYTL2, TYMS, ASPHD1, TRNAU1AP, DNAJC6, PPP2R2B, RIMS1, SCIN, SLC25A42, KIF1A, PABPC1L, COMMD5, CIMAP3, HACE1, SATB1, NEK11, PRKG2, MYH15, FBN2, PNMA3, PDXP, CRTC1, PCDHGA4, STIM2, GTF2F2, RSPO2, KIAA0513, FAM162A, MAPK8IP2, PLCD1, RAB34, PAX6, HSPB8, NTSR2, DPH1, OXTR, GABRA4, ENC1, IFTAP, CPEB3, MAP2, ALDH4A1, C19orf12, NUDT19, BOLA3, MACROD2, IFNGR2, TARS3, GRIN1, MBOAT7, PEX5L, RIMBP2, MGAT4C, CRMP1, ALDH1A3, SPX, TCEAL6, KCNN1, GPD1, DGKG, SCN8A, PRDM2, ANK3, PSD, GRIN2B, PANX2, FUT9, SHISAL1, MAP6, SV2C, RAD1, PRPSAP2, CELSR3, H3-3A, MDK, MAGEE1, NT5DC3, NLE1, DLG4, ZNF714, BCS1L, TNIK, SYN3, ANAPC13, ZNF277, PACSIN1, ATP2C2, PAMR1, PUS10, CPSF4, TMEM186, CAMK2B, SYP, LIF, TMEM145, SLC38A9, RAP1GAP, DOCK3, EPHA7, SEC14L5, MAP7D2, UNC5A, MTMR10, CACNG8, KCNAB2, TTLL1, SV2A, DOCK2, P3H2, TMEM130, C2orf76, WNT10B, KCNN2, ZNF74, MATCAP2, TSPAN33, MTERF3, CCDC40, TBC1D32, KLC2, CLCN5, INTS13, RPRM, OLFM3, USP35, NSG2, RIC3, TPPP, GDA, ELAVL4, ERV3-1, CATSPER2, SLC38A6, MTARC1, AMPH, ATL1, CACNA1I, ELFN2

Column: 41598_2020_69096_MOESM5_ESM.xlsx-Human-enriched-Upregulated_human-enriched_with_p_0_05
Caption: microvessel datasets, which revealed 1,122 human-enriched and 1,278 mouse-enriched genes (Fig. 4A; Supplementary Table **S5**)  Supplementary Table S5
Genes (1119): PDGFC, HDAC7, ALMS1, SCARB1, IL1R1, ARHGEF6, TSFM, APH1A, PTPN14, GIMAP4, UBE2D4, RNASE1, TRAM1, IRF2BP2, SWAP70, PDZD2, CTDSP2, RBPJ, UBA52, BRPF3, SPRING1, SMG1, SLC12A7, TANC1, PMP2, RAB3D, BCAT2, CGNL1, FRZB, ITGA2, RFTN2, PPP1R3G, STAU1, CSDE1, SLC18B1, MATCAP1, ZNF253, MIMS2, TG, TMED2, ALDH18A1, STAT2, ZNF687, STAT3, STK24, HEATR1, POPDC1, CNOT8, DECR1, TAPT1, DLC1, MTNAP1, NPHP4, SORT1, ARHGAP21, PPARA, FAM199X, PAPLN, SNED1, FYN, FLNC, PTGS2, TIPARP, TAF7, SNAPC3, TPRG1, RPL32, LEMD3, MBNL3, ZNF410, PTGR1, PKN1, MLH1, MLH3, RUNDC3B, SHCBP1, GAPDH, CCN1, SYNCRIP, NGRN, HYAL2, KNTC1, XPO7, RELL1, CSRNP1, CD59, ENTPD4, IKZF2, TRMO, SECISBP2, SLC41A3, FDX1, AATF, NBAS, SKIC3, GPS2, SERPINE1, USP54, NPDC1, BCL2L2, RIF1, FAM111A, CIITA, SLC38A5, XRCC6, RPL5, PPP6C, SLC44A2, FMO3, PRDM14, TRIM23, CASQ1, LARP7, TLN1, ATP1B2, GNA14, ZKSCAN1, CAPZA1, FSTL1, SELENON, HOPX, ANKRD9, PWP1, SHC2, STON2, SELE, PROSER1, TMED10, CDKN2A, ALPL, TIMM10B, PLCD3, ZBTB1, KCNMB3, OR7C1, PPP4R3B, PRPF3, LIMS2, CD63, SNU13, RBM41, GABARAPL2, ACBD7, GLIPR1L2, WSB1, COBLL1, SEC14L1, EPSTI1, ASAH1, CCNL1, CNDP1, PPP1R3E, TNRC6B, L3MBTL4, CXCR4, DPY19L2, ATP10B, C1RL, TACC1, GMFG, METTL18, MICALL2, RO60, CFB, HERPUD1, CAPS2, CD2BP2, HNRNPK, NUDT16, PLPP2, HYCC1, SPATS2, LCP2, PADI2, TNC, CYSLTR2, MYL3, TMEM245, APP, CRIM1, ADGRV1, YEATS2, RPL3, SAP18, NOTCH3, INTS15, NAB2, RPLP2, PLCB2, MAP3K14, MYCT1, ANKS1A, DNAJC1, RALB, PRKDC, CRTC3, EIF2S1, FBXO32, MORF4L1, FRYL, STK40, LYPD5, CSGALNACT2, SCAMP3, L3HYPDH, ITGAE, RBM6, CDC37, IQCK, H3-3B, ANKRD65, IL4R, RPRD1A, ADRB2, FMNL3, DPYSL2, NIPSNAP1, IL33R, STARD8, PELP1, PRDM1, COL7A1, POMT1, CARNMT1, MORC4, EZR, ZFP36L2, RNF214, NUDT21, TRIO, ST6GAL1, LANCL1, RPL19, SRSF4, NAT10, LPAR5, PCBD1, TIMMDC1, MRFAP1, MIS18BP1, CAPN9, DNAH11, PXDC1, C2CD2, SRP54, VSIG4, ANO6, RPS6KA2, SOCS3, PAQR6, ARHGAP9, HHIPL1, LEF1, LMOD3, CFAP221, BMP8A, SELENBP1, MYORG, PLBD2, EFCAB14, IL6ST, ST3GAL1, DMTF1, CBX1, ZNF608, DTNA, TRIP10, CLEC14A, CFLAR, CREM, DUS1L, PGAP3, NUMA1, PGAP1, OFD1, LPP, SASH1, COL6A1, FKBP11, ADAM33, CEMIP2, TSR2, HIF1A, ST6GALNAC1, IL17RB, CD4, DNAJB6, MTHFSD, STOM, WDR27, CPSF7, NUCLEOLIN, PYROXD2, KPRP, AQP1, CRKL, MAPK13, PRELP, PODXL, RBMS2, PKD1L1, ANXA1, IFIT1, MGST2, MAN2B2, RAB7A, SLC43A3, KCNE3, AEBP1, C1QTNF1, CES2, SERPING1, TMEM123, FHL3, TCHP, CDYL2, HAUS4, COMMD2, SPG11, INSR, ICAM2, PPP1R15A, COXFA4L2, LONRF1, RBMS3, HVCN1, BAZ2B, SYNM, BCL2L1, DEPP1, RERGL, DYNC2I1, CD163, ZNF507, HLA-E, NFATC3, RBM12B, ZNF672, FMNL2, TCEA3, SPI1, MYBPC1, CDC42EP2, USP51, HADHA, CDK13, DNAAF1, CD55, CUL4B, SLC7A11, KHDRBS1, ZNF703, ESYT2, EZH1, SLCO1A2, GIMAP8, MTR, CCDC80, CRTAP, TMED8, DDR2, PODN, EIF2AK4, BBS1, SAMD8, VWF, ASAP1, CD46, ANKMY1, TTN, ATPSCKMT, EDA2R, LAYN, P4HB, AP1S3, LEPR, CD109, SPINT2, C1orf162, RPS20, SPESP1, SEPTIN11, RESF1, HSD17B6, HYOU1, DDX17, SEC61G, DISP1, PCIF1, PAPSS2, SPIDR, SAT1, PARP9, BAG3, MYOF, FBXW4, ACVR1, LGALS3, HMGB2, YTHDC2, SPRED2, KMT2A, ZNF473, XRCC5, MLXIPL, MRPL15, HADHB, MPDZ, CARD11, UNC119B, ZBED5, DDHD2, SPIN1, LTBP3, LPL, KAT8, H2AC6, CDC50B, BTG2, SOS1, GALNT11, RHOJ, BCL6B, THBS1, RBMX, IL13RA1, PLEC, FSTL3, FLNB, CCNB1IP1, PDCD4, TEP1, DNASE1, SH3BP2, HSPB6, TMTC3, RPL27, RXRA, ANGPT2, TFCP2, ZNF791, ELOVL1, NSRP1, CCN2, DDX42, GIMAP7, NEDD9, KLHL5, PLXND1, XRRA1, MSR1, CMTR1, HMOX1, JUND, RPGR, RHOB, RNASET2, GPATCH8, C1R, PGR, ARV1, PEBP1, AP5M1, ARHGEF37, SCD, IER2, TTLL6, ILF3, FNDC3B, CDV3, TGFB3, RHBDD2, NFE2L2, SLC24A1, ZFAND5, FOXF1, FBLN2, VSIG10, TMEM94, AHR, VWA2, DCHS1, GABARAP, GALNT15, APOL6, EMD, MELTF, SEC31B, FOSL1, SPTLC1, ARHGAP30, OR3A1, RABGAP1, FNIP2, CHDH, LTBP2, HECTD3, HNRNPR, CD34, SMAD9, NCOA7, GLO1, CFAP70, DYNLL1, CASP4, TRIB1, NECTIN2, PHLDB1, PPARD, FIGNL1, NES, GJA1, ZNF213, LOXL2, HSD17B14, SOX7, RBP1, LAMA3, IFT54, HBP1, ITGA7, ACTG1, MED29, GPNMB, TLR1, SPATA13, BMP2K, ATP11A, STARD9, CERS1, DEXI, ATP1B3, TMEM230, MGAT1, ZIC1, CENPT, A2M, TNRC6A, SPATS2L, PRRX1, GPAT2, KCTD12, PDLIM1, SLC30A1, MMP25, PIK3C2B, CDCA7L, TMT1A, QRICH2, SPAG16, GFAP, SSPN, EIF2S3, ZFP36, EGR1, MECOM, SLC7A1, SORBS1, RERE, TIMM23, PXYLP1, PDE1C, LLPH, CNOT4, STK36, ZMAT1, ZNF471, BCL6, LTB4R, STAT6, ZBTB20, MOV10, CEBPD, IQGAP1, TCFL5, IGF2R, CAVIN2, ANTXR1, IKZF4, KCNN3, TSC22D3, MFAP3, DYNLT2B, NR2F2, ATM, CCDC93, MED23, DNAJA1, HEBP2, CHI3L1, DDX11, JUNB, CCNI, ME2, PCDH12, SPATA20, MANSC1, SLC47A1, PHF10, ROBO4, FN1, KIAA0040, PTPN11, TIPE1, TMCC3, HNRNPC, CCDC14, ERMAP, CIRSR, TNFRSF1B, CERCAM, CPNE2, UBALD2, GGA2, SGK1, CHST3, ACOT8, CTNNA3, DUSP6, ZNF845, TRPM8, UQCRH, PDLIM5, WIF1, TRIM56, IBA57, SLCO2A1, PTTG1IP, CD82, UBXN7, ADAMTS9, CPD, RLIG1, MAPKAPK2, GASK1B, CHD1, ADNP, APOLD1, CD74, DAAM2, HDDC2, DNM2, THBS2, AFF1, ZEB1, RPS25, NCAPD2, APOL2, ABLIM3, GADD45A, RAB1B, KIAA0586, GLDN, TMEM74B, ANKDD1A, MDM2, GPR85, KCTD7, SUPT4H1, ASXL2, CSTB, MATN3, PIK3IP1, BTNL9, WBP2, PCDHGB7, SLC6A12, TSTD2, EFHD1, MAOB, ZNF266, HNRNPD, DMPK, TSC22D1, HIF1AN, TMTC4, CHD2, SHROOM3, OAS3, MYO5C, LIMCH1, C3, PRRC2C, CHST6, BCL2L11, HLF, PEX26, CDK18, KLHL36, POU2F1, KIAA1143, SPTLC3, TMEM214, RAB13, DOCK5, ITGAV, UBC, SFMBT2, TUFM, HIPK2, HNRNPA2B1, UNG, CIMIP2B, FGR, RPL11, PLSCR4, ZNF354B, NCBP3, EMP2, PRKCH, ZKSCAN8, CEP350, FOXJ3, CREB5, LDOC1, PPEF1, SUPT7L, NPR2, GUCD1, STX11, OR51B2, RPS27A, NECTIN3, CHSY1, FGD4, NFIX, TPP1, BRICD5, SRARP, PSME2, ACADVL, MCM9, COMMD7, NUCKS1, FGF1, BHMT2, TERF2IP, SYCP2, ITPR3, PLEKHA4, LAPTM4A, ERC1, LRRC32, DDX60, RNF170, SSH1, ATN1, NRP2, CERS6, ALAD, TRIP6, NSD3, ZFAND3, ALDH2, CFH, PIKFYVE, NMRK1, TNIP1, ZNF616, URB1, FAM162B, WDFY1, LRCH4, MRO, TTC23, CAPRIN2, NTRK2, ETS2, OLIG2, PARP14, SUN1, SAT2, PAK2, RRP8, AHDC1, MPHOSPH10, SMOC2, TLR4, CALML4, FOS, TINF2, PPP1CC, CDK5RAP2, ZNF655, HLCS, EIF2B1, SPINDOC, FOCAD, DUSP5, MOB3C, UBE2H, MZF1, HIF3A, EIF4EBP2, PBLD, PIK3C2A, TRIM38, U2AF2, DENND4C, GGT5, AFMID, TRIB2, MOB3A, CDKN1B, CKAP2, FASTKD5, CDK12, CIRBP, PDK4, UBL5, THSD4, ITGA5, ELOVL7, LRRC46, SOHLH1, RGN, MYH9, SPEN, LPIN3, SLCO2B1, GPRC5B, SLCO5A1, SLC3A2, NHEJ1, DUSP1, FAM50A, SCRN2, CFI, PTPN18, FTL, SCARB2, DCUN1D4, GEM, TMBIM6, STAT4, ZNF444, CLIP2, RYR3, COL27A1, EIF4A2, EIF4G2, ALDH3A2, ZNF428, CBX7, RGS1, COL9A2, GBP3, ERCC1, IL18R1, NASP, MXI1, ARFGEF2, EPS8, RCL1, CD44, CYBRD1, PBXIP1, CDC42EP4, CCND2, WBP1L, GPR107, ZNF846, COLEC12, ADAR, LMBR1, ABCG2, DOCK9, ATP1A2, SUSD1, CLEC4E, CRB1, PRCP, OAZ1, FLACC1, F8, PUDP, NKTR, AKAP13, RNF213, MTIF3, ANO2, NCOA1, HNRNPF, PNMA2, DSP, ZBTB21, BTAF1, ECSCR, AADAT, LHFPL6, PXN, CPM, FEZ2, ZMAT3, UPB1, SCRN1, ECT2, PHKB, AFG2B, NOP9, RPS7, KLF6, PLA2G4C, DIPK2B, MOB3B, CARNS1, DPYD, TIMM21, CDH24, STIL, MIDN, AHNAK, DDX6, KYAT3, OXA1L, CEP192, NLRC3, UBE4A, PTGDR2, WASF2, RPL18, BACE2, UGP2, AGFG1, GOLM1, IRAG1, KCNH8, MTUS1, FHL5, PRX, ARRDC3, CKMT2, C3orf18, TGIF2, AIF1L, AASS, MED13L, BAZ2A, UBAC1, SYNC, FBN1, HPSE2, GPX3, CARD6, MED17, VAMP5, CLHC1, DUT, SYNE2, TNFRSF10A, PSMG3, TDRD3, CHD9, SLC16A1, TNFSF4, FAM89A, CCDC7, DRAM1, SYPL1, CD84, S1PR2, ANKRD10, POFUT1, RPS15A, COL5A3, TRMT5, MCL1, SEMA3B, C6orf163, DOCK7, LMO2, RAP2A, ATP8B4, KDELR2, SP110, TXNIP, SFPQ, FKBP10, ABO, TBC1D4, PFKFB3, SUPT5H, FBXL13, OLR1, AQP4, ZBTB38, TMEM235, NLRX1, ZNF503, ARL15, POLR2A, ARRDC2, PEX11B, IGF2BP2, KDSR, ZNF217, NFIL3, NIN, CAVIN1, CCDC3, NLRP1, TPMT, RHOA, ATOH8, UXS1, PDGFB, CDK2AP1, LYRM9, NEK3, CDKN1A, EHD2, PMF1, NEIL2, ZFYVE16, FXYD6, FUT1, CFAP263, SLCO4A1, ZNHIT6, GPBP1L1, PPP1R3B, PRUNE2, LRP2, RASSF4, HLA-F, SESTD1, XAF1, SUGP2, NHLRC2, REST, KANSL3, VCAN, H2AC20, RPL7A, TAF3, MRPL19, TIMP2, NLRC5, SZRD1, TOR1AIP1, ACAD10, CXCL16, MPLKIP, KYNU, RALGAPA2, TBX3, CASC3, TBL1XR1, FOSL2, ARAP1, RPL36, JUN, ARHGEF12, RPL36AL, NR5A2, ST6GALNAC3, ITGA6, BTG1, DPM1, ZFP36L1, IGFBP2, STARD4, RPL38, CCDC90B, WAC, SLC44A3, CAMK2D, ADAM20, PTPN12, FOXRED2, EMP1, FRMD3, AKR1C1, SHTN1, SH2D4A, MYOM2, ULK3, SOX9, STAT5B, NCOA4, ATP7B, TOMM20, FOXC1, DCTD, GTF3C6, PPP4R1, ADAM28, CES4A, MAPK1IP1L, DEDD, HAPLN3, MAGED2, FADD, SLC4A11, ZNF24, INPP5D, VEZT, FOXL1, RPS6, CYP2R1, KIF3B, AMY2B, TARDBP, DDI2, GSN, SART3, ZNF184, DPEP2, MCM3, ADAMTS8, PLSCR1, TCF4, ENDOD1, OPTN, FOSB, IFI44L, VIM, RAB30, ZNF316

Column: 41598_2020_69096_MOESM5_ESM.xlsx-Mouse-enriched-Downregulated_mouse-enriched_with_p_0_05
Caption: microvessel datasets, which revealed 1,122 human-enriched and 1,278 mouse-enriched genes (Fig. 4A; Supplementary Table **S5**)  Supplementary Table S5
Genes (1273): RNF103, BTK, CLN8, DGKB, EIF3F, TMEM97, QTGAL, IGF1, OPRK1, NDUFB3, ALG11, UBA2, FAM81A, SLC39A7, ASAH2, ZNF878, DDC, HYPK, ZBTB9, SNX15, CDH18, SOX11, CYP4F12, NOG, ATP1A1, KIAA1755, TEC, AP4S1, EXTL1, ARHGAP27, CASD1, PXMP4, ASRGL1, ZNF623, MAGIX, PPAN, TMEM234, SLC2A1, RPS23, KCNAB3, RAB43, ACO2, TCF20, MFGE8, PLTP, MRPS18A, C16orf90, CSNK1E, CLCN5, SLC32A1, PDPN, POGLUT1, NOS2, COASY, USP47, MPC2, NDUFB9, HNRNPH2, MTHFS, ACOT13, FLAD1, NELL2, EME2, FECH, ITPR1, CA10, WDR24, C11orf58, KRT222, HMGCS2, IL2RG, GALNT18, RAB6B, C18orf32, IFIT1B, ANK3, HMGCS1, CFAP418, ZNF653, UNC5C, ECE2, FMO5, PPP1R9B, PPP3R1, B4GALT6, SLC35E4, TSLIG3B, FHIP1A, HPCA, TMEM161A, LRRC58, AP2A2, SLC5A7, ISY1-RAB43, GAL3ST1, MINAR2, PRR3, VIP, R3HDM4, PLCXD3, SCN2A, ZNF707, SLC25A4, SLC7A4, RHBDL1, GTF2H2, PIP5K1C, LY6H, CHGB, ME1, PRELID3A, DISP2, SLC68A1, TTC27, ATP5PF, HTR7, PPM1A, ZNF365, REPS2, EXOC3, YWHAE, CACNA2D3, WIPF3, RIMS1, NECTIN4, ATP6V1D, FBXO6, PRSS23, RAB8A, ADCY1, TSPAN33, FCHO2, GINS4, ZCCHC18, AGTPBP1, CHMP7, POLR2F, CHGA, HSD17B8, AK3, TRAPPC5, LMO4, TTLL11, CD47, CYP4F3, CDK16, RAP1GDS1, CHRNA7, MEX3B, ANKRD34B, GBP7, FAP, ADCY8, MSI1, TUBB, SPOP, MND1, DISP3, CYP4F8, SEMA3D, SALL3, TCF25, MAGEE1, INSYN1, NEUROD6, POLR2B, GABRA2, WWC1, BLOC1S5, DLGAP1, PHKG2, UNC45B, CACNB3, GPR34, CEACAM1, SLC16A9, ST6GALNAC2, CRK, MAK, PSTPIP2, ACOX1, PAQR9, OSBPL1A, RTN1, NFS1, KCTD4, GABARAPL1, MRPS2, RANBP17, RWDD2A, PLS1, CTSV, CTNND1, PAM16, INSYN2A, C1QTNF4, NTSR1, FAM110B, OMG, ADRA1B, ARHGEF9, CHST1, HNRNPUL2, IFNGR2, HS3ST1, GIMAP1, NCF1, SCLY, LRRC4C, KLHL13, POLR1H, EMCN, GATAD1, OLFM3, MARK1, SNAP91, NOMO1, DLK2, TECPR1, ACADL, TARS3, PSTK, POLDIP2, RABAC1, SNAPC2, SLC6A20, ZMYM5, ADPRH, MYO5B, COX7A2L, PKIA, CYB5A, RAB28, CDK14, PLPP7, TAF9, SNX2, ANO3, LSM12, FAAP24, SMN1, BSCL2, BTBD7, PSMC1, PDYN, CKMT1A, AARSD1, GTF2H5, PTPA, C16orf46, HSPA1A, TIMM29, UNC80, SDHAF1, SRCIN1, PYCR3, CHCHD6, GFRA1, EPDR1, CCNE1, B9D1, UCP2, GPALPP1, SIPA1L1, PDE2A, SV2C, TMEM242, KCNA1, LACTB2, IFT20, SHH, KLF5, MAGED1, SLC49A4, NDUFB5, NPEPL1, TTC4, PHAF1, DNAJC30, RNF208, SLC24A2, RPS3, PPP2R2D, PLPPR5, ASPN, RNF166, NME2, HSD11B1, FICD, RTN4R, AIM2, KY, STK39, APBA2, ENPP1, SYT7, ATP6V1C1, CLSTN3, GRIN2C, CAMK2B, RFLNB, FXYD7, ACADSB, PPIA, CERT1, TEKT5, SCN8A, SCUBE1, NETO2, GCSH, CUL7, BMP5, TSPO, B4GALT4, EIF3C, ING4, GPR62, PTPRN2, RNASE4, OTUD6B, GABRB3, GATC, LAMP5, SCN2B, NDUFB7, DLG3, SPATA2L, ADAMTS16, SERF1A, ZC3H12B, GRIA3, INO80B, DCUN1D5, PRKCE, DUSP8, UCHL5, LHFPL4, UBE2S, PRICKLE2, GBP5, ACTR8, BDH1, PRKCZ, REEP1, AIRIM, NEGR1, EIF5A, SMCO3, SORCS1, DCDC2, PPP1R16A, PLIN4, EEF1A1, FRMPD1, EPB41, PTGES3L, FGF11, PPP1CA, HBA2, LDAH, ALAS2, USP30, KCNA4, SDHA, ACKR3, ARHGEF19, TSPYL4, SLC16A12, NDUFS2, GABBR1, ADAMTSL1, DES, ZFPM1, LTBP4, MPV17L, TSPAN7, SRP19, APLP1, MAL, NDUFA10, FBXO9, SYNGAP1, TFPT, GPD1, TTLL3, ZBTB22, CCPG1, PACRG, ANKHD1, SOD3, DGKD, LINGO2, GGNBP2, DBNDD2, RPL27A, GDE1, PRIM1, HFE, CACNB4, ARAP2, TUBB3, SPTBN2, SNAP25, TEN1, POLR2M, LSM7, MDP1, YDJC, MYH11, HLA-A, PPP5C, GLUL, DAND5, C6orf47, RTN3, SMPDL3A, ZC2HC1A, DENND11, CEP19, PIGY, OLFML2B, NME1, ATXN10, HES5, C8orf76, KPTN, CKB, TBCA, GNG12, WFDC1, LIN9, LRRC45, NEDD8, TUBG1, WDR18, PRPSAP2, MMD2, COMMD8, TMEM179, KCNJ9, CD200, MAGOHB, COQ2, ARHGEF3, ABHD8, ATP6V0B, FAM53A, DPYSL4, KCNA5, PDE1A, SYT2, CDC42BPG, SV2A, COA3, DPP6, NWD2, DRP2, SLC7A3, ATP6V0A2, PRELID3B, MAPK14, HUNK, ZNF442, DEPDC5, ARF3, EPHX3, BEGAIN, RUVBL1, SUSD4, PHOSPHO1, CA14, AKR1A1, UQCC3, TMEM278, RGS10, TMEM222, SMIM12, ZCCHC7, CHMP1A, ZC3H14, SNAP47, MTFP1, TMED4, BLOC1S1, TUBA4A, GRIN1, EID2, SLC6A11, NUDT19, SCAMP1, SH3RF2, TXNDC5, SARDH, RELN, DLAT, ATP2A3, CCK, STK32C, GRM7, MACO1, ZNF367, GCNT4, SEPTIN5, PCDHGB1, TPGS1, HMGN1, KCTD17, RCN3, C1orf174, RPL17, SFR1, MIB1, SSH3, R3HDM2, MRI1, QRSL1, VASN, IGF2, PLA2G7, LYPD6B, RASGEF1C, TRIM39, RANGAP1, DPH5, PAQR5, PRAMEF8, PPP1R14A, DLK1, ATP5PB, GFRA4, TMEM65, TXN2, KIFC3, FCGRT, GNL3L, PPP4R4, TNNI1, PCDH9, NSF, GPR180, IL34, SLC5A5, PPP2R2C, MRPL52, PDE10A, ICAM5, ZDHHC4, LURAP1, ANKRD13D, WNT5A, PCDH7, RNF187, GTPBP8, DLGAP2, RET, TSPAN2, CYP46A1, OPCML, SPATA7, SLC35D3, THAP3, CAPZB, CASP6, MTX1, NCDN, XDH, CAMK2A, KAZN, ARL3, TBC1D30, PBX4, BCL11A, KCNMA1, LRRC7, CST3, DDX52, CYGB, IL18, PPP3CB, WDR81, TMEM134, CTSS, CRACR2B, RAB5IF, ACYP2, KHDRBS3, BPNT1, DCPS, TSEN34, CDK5, NUDT3, PCDHAC2, CEND1, EPHA5, UBE2E3, CAPZA2, KIAA0408, CNKSR2, KCP, ADAT2, P4HA3, PSMA5, MUSK, RDH14, PPP1R11, LAMA1, IL1RAPL2, SLC35G2, EGFL7, INMT, TAX1BP3, MTMR6, NCEH1, SLC30A4, COMMD3-BMI1, POLR3H, KIFC2, LGALSL, SDHAF3, FAM13C, TMEM44, NPY5R, ACKR5, UFSP2, ZSCAN2, LUZP2, PRXL2B, CLSTN1, ORC6, HJURP, RNASEK, TBC1D19, GLRB, NRXN1, INPP5J, LRPAP1, NOL4, PTPRS, MOBP, YWHAZ, TBX1, SYT6, GOT2, VTN, RAB4B, RDM1, THEM4, PLPPR2, CHST2, SCNM1, PRKRIP1, TXNDC17, NDUFV3, ATP2B2, SLC8A2, RAP1B, TUSC3, MINAR1, SASS6, IL10RB, GRAMD2A, ATP6V1E1, SMIM15, LSM14A, MEF2A, SYN1, RPL26, NDUFA5, OPA3, PCDHGA4, SP9, TEX264, PAQR7, TOM1L1, TPRG1L, TEX2, GJC3, CCDC12, MBOAT7, PAK1, EIF3M, SYNGR3, STIP1, CPNE7, ENPP5, TMEM266, TIMM8B, PDCL3, TMEM186, ACY1, GNG10, NUS1, PPA2, TRPC5, SYT13, POMGNT2, DDN, PLA2G4E, ARMC10, SLC1A6, DAB1, WIPI1, CTBP1, UBA1, FGF9, PCOLCE, GSTM3, DRD1, DLST, ACOT7, MTTP, GPM6B, CCBE1, ATP1B1, ZNF560, MCEE, ANKRD35, MAP1LC3A, NDUFA7, MPND, STK25, ATXN7L2, NAP1L5, ZDHHC24, AKAP19, ABHD17A, RRS1, JPH3, KAT5, ATP5MK, SMAP1, RAD54B, CEP20, POLD3, ABR, PUS10, FUZ, HDAC2, MRPL48, NRIP2, ABHD12, GPR88, SPTB, TTYH1, FGF10, ZNF729, DLG4, HRH3, PDF, DTD1, ENTREP2, EXTL3, ABCB10, ADAM23, MRPL42, LAMTOR2, BACC1, PSMA6, SYTL5, IQSEC3, CXCL12, PPP1R9A, DLGAP3, MRPL45, ZNF18, OXLD1, PURB, DZANK1, LRRC73, SGMS1, UQCC2, ROBO2, NDUFAF5, TMEM229A, RGS8, CHMP3, SYF2, HBA1, ZNF205, PCYT2, NTS, RPS10, KRT12, STK32B, GCNT2, NCBP1, ERP44, FIBP, EEF1A2, HRAS, TPRKB, LRRC10B, KBTBD11, HEMK2, ZNF180, NOMO2, MKX, PCLO, RASGEF1A, STMN3, GNG2, WBP1, RIC3, TRAPPC10, ITFG1, KRAS, EXOSC4, SVOP, LEPROT, ATP6V1A, PRDX4, MAF, LXN, KIRREL2, PAK6, TMEM59, ALDOA, TRIM37, NDFIP1, ARHGEF18, CHRNB2, BCKDHA, LYSET, IDH3B, SOD1, GATAD2B, TTC3, OR51E1, RNF14, TMEM184C, COL4A1, APOE, MOG, EMB, SERP2, PRR7, ASB11, SHLD1, RBM45, YTHDC1, CNP, ARHGAP15, TRIM66, UQCR10, CPE, CAB39, ZCRB1, SCN1B, MME, E2F1, AS3MT, VAMP8, GPN2, BTBD17, PTPN3, ATP1A3, APCDD1, TMEM252, RSPO1, POLR1G, ARSB, GRIA2, BEND6, TUBB4A, FADS6, TSPAN3, SEMA7A, C1GALT1C1, FKBP2, TCAF1, SWI5, LGALS9B, LMO7, DDX39B, RASL10A, KCND2, ATP6AP1, RND2, KIF23, LMO1, BDNF, IGSF8, ZNF831, CA7, SH3GL3, CBLN1, TIPIN, GRIN3A, FBLN7, TMF1, ULK4, EZH2, ADPRM, SEZ6L2, PDHA1, GAL3ST3, LARS2, AGAP2, PTPN5, CALU, BEAN1, PDE1B, SLC35F4, SMPD3, ARPP21, SYT1, ATP5F1B, C8orf34, BAG1, MAP10, USP20, NXPE4, EIF4A1, PLCH2, MSTO1, SRR, DLG5, GFRA2, MICAL3, SLC6A15, SYNDIG1L, CPEB1, HYAL1, MARF1, ASIC4, RBBP9, ATP5MC3, GPR158, RPL28, COMMD1, KLHL1, H3-3A, PRRT3, HDAC4, NSG1, FKBP3, AP1AR, ANKRD63, YEATS4, ST6GAL2, VSTM2L, KANK3, SLC22A17, CLEC2L, CYFIP2, TLNRD1, SLC25A5, TPPP, PLCXD2, DNAJC28, FAM117B, AKR1E2, HTR6, PC, MCTS1, NOTUM, DECR2, PGAM1, EPHA8, TRHR, PHYH, HCN3, SPHKAP, PRXL2A, KIF1A, AIMP1, LRFN2, GALNT9, WASHC1, CR1L, RRP12, ISLR2, THRSP, GNG13, NOP10, TVP23A, TMEFF2, BRMS1L, TMED3, VWA1, GPI, PIR, PCDHA2, ELFN1, RETREG2, ASB8, ADAM22, SLC24A3, RBFA, PLRG1, DMXL2, ATG12, STRBP, CSNK1G2, AP3S2, KCNB2, ATP13A5, C4B, IL33, EPN1, PTCD2, RNF150, BPGM, CNTN4, BRCA2, GNL1, CORO2A, JPT1, C8orf82, EFNA3, GLIS2, ENOX1, FHIP2B, NDUFC2, PHOSPHO2, ATP6V1B2, GABBR2, NANOS1, GBP6, DCTN5, MYO1H, TCEAL6, C16orf89, MTPN, NRIP3, SLC22A8, TACR1, ACAP3, NEXMIF, ADCK1, SLCO1C1, WDR13, CRMP1, ARSG, SCRT2, RPL9, ZFP2, FSTL5, KCTD11, CPSF4, BDP1, DZIP1L, SLC45A4, SDHB, SLC36A1, SLC9A5, SEMA3C, VMAC, AGPAT3, TOR2A, SMDT1, CMIP, ATP2B3, TEX30, ACBD5, DSEL, CORO6, AP2A1, SPRN, PLD3, DBX2, CISD1, HAP1, SYT10, SNRPD3, TMEM132B, MOB4, UQCRHL, PDK2, AIG1, BSG, SGCZ, LRRC49, CAMK4, PPFIA2, DOCK3, DCX, NDUFC1, MGP, TBC1D7, NTM, AREL1, ZMIZ2, PLD5, CAMKV, CACNA1I, CORO7, MAPRE3, GNAZ, ATP5F1D, TRNP1, PCSK2, PUM2, TRIM6-TRIM34, LARGE1, UQCRB, PRMT8, LDAF1, SNCA, ZFAND2A, TRIM32, CA4, SDR42E1, PCP4, GAA, KCNA6, ATP5MF-PTCD1, FA2H, UQCR11, SCNN1A, MICB, GLMN, HEXD, MIB2, RIT2, CD302, OPLAH, EXOSC2, HTR2C, FBXO22, PINK1, RASL10B, LRFN5, BMP4, PSMD12, SYNRG, PREPL, TNFRSF19, TMEM100, CSMD2, KLHL6, MB21D2, C11orf87, KPNA1, SLC25A16, RGS9, MCHR1, SELENOM, SH3GL2, TAF13, KCNQ3, KCNC1, AGPAT4, NSMCE3, RNF34, ENTREP3, DHDH, COL11A2, MTCL3, JOSD2, NBEA, C1orf74, DSG2, VPS28, CDK11A, RYR2, FLRT3, KLHL17, PDE4DIP, ZNF280B, PPP3CA, FBXL18, SCML4, IRF7, MAPK8IP3, ATP2B1, JMJD4, PRR16, NKAIN4, RASGRP1, BRD2, PCDHGB2, SPECC1L, USP29, ST3GAL2, FUT8, PDSS1, THEM6, AGPAT1, SMIM10L1, ABCD2, IER3, PGLYRP1, RNF112, BRINP1, EOGT, CLGN, TMEM106B, UCHL3, ADGRA1, C5orf34, FSTL4, ANKH, KCNK2, NUDT4, FAM219A, ELOVL5, WFS1, AQP11, TMEFF1, MTERF3, DUSP14, ATP6V1G2, CAMTA1, RFX1, SYNJ1, ITIH3, QKI, GSTM5, TMEM143, IFT22, CCDC141, ADI1, PITPNA, NHLRC1, FAM78B, BRI3BP, ARHGEF4, RPL39, CNTN6, SLC25A10, NOCT, NEUROD1, PIK3R2, HAPLN1, VSIG2, MYADML2, VAMP1, AOX1, TRNAU1AP, SIRAL2, FBXW9, KCNG1, IRGM, RESP18, FAM163A, BRSK1, SLC6A6, ABI1, PABPN1, BMP3, NT5DC3, KCNAB1, OASL, MON1A, IGSF9B, KITLG, ARHGEF5, WDR83OS, EPOP, TAFA1, APBB1, RNASEH2C, MRPL4, FCGR2B, WRAP53, VEGFC, MUSTN1, PIGQ, TLCD1, ZKSCAN3, EGLN2, PENK, PPT2, SRGAP3, OTUB2, CEP170, GABRA3, ATP6V1F, SELENOP, LSM14B, ADAMTS2, NBL1
